Paper: PMC13726294
Source: Rummagene, which extracts columns of genes from supplementary tables. Genes are given as human symbols even where the study used another organism, and not in the table's order.

Column: TVEQ_A_2747449_SM0603.docx-0-Gene_name
Genes (26): ACACA ACSL1 ACTB BPI CD36 CLDN1 CLDN3 CPT1A CXCL2 CXCL3 DEFB1 DGAT1 DGAT2 ELOVL6 FABP3 FASN GPAT4 HSF1 IL10 OCLN PLIN2 PPARG S100A12 S100A8 S100A9 TNF
